Paper: PMC3606461
Source: Rummagene, which extracts columns of genes from supplementary tables. Genes are given as human symbols even where the study used another organism, and not in the table's order.

Column: pone.0059258.pdf-4-Names
Genes (7): CDC23, CDC16, JUN, APC2, ANAPC10, CDC27, ANAPC11

Column: pone.0059258.s006.xls-Protein_Report-Unnamed_1
Caption: More detailed data from the MS/MS analysis are presented in Table 1 and **Table S1**  Identification by LC-MS/MS of APC/C subunit proteins. Protein components of the APC/C complex were identified by comparison of replicate LC-MS/MS peptide sequencing analyses. To be considered a candidate APC/C subunit, it was required that the protein was observed in all four cell cycle stages (G1, S-phase, Metaphase and Anaphase), that at least one experiment included a minimum of two unique peptides for confident protein identification, and that the protein was not observed in a control experiment.(XLS)  Click here for additional data file
Genes (8): ANAPC11, CDC16, GTF3A, CDC27, CDC23, ANAPC10, APC2, JUN
